Paper: PMC4023886
Gene lists read by software from the paper's tables and supplementary files (Rummagene). Names were converted to human gene symbols, whatever the organism studied; row order is not kept.

Column: emmm0006-0640-sd5.xlsx-Tabella-Known_HIF-1_target_genes_HRE
Genes (117): ABCB1 ABCG2 ADM ADRA1B AK3 ALDOA ALDOC ANGPT2 ANKRD37 ANXA1 BHLHE40 BHLHE41 BNIP3 BNIP3L CA9 CAD CAPG CCN2 CCNG2 CCR7 CD99 CDKN1A CITED2 COL5A1 CP CTSD CXCL12 CXCR4 CYP2S1 DDIT4 EDN1 EGLN1 EGLN3 ENG ENO1 EPO ERO1A ETS1 FAM162A FECH FN1 FURIN GADD45B GAPDH GPI GPX3 HK1 HK2 HMOX1 HSP90B1 ID2 IGF2 IGFBP1 IGFBP2 IGFBP3 ITGB2 JUNB KDM3A KDM4B KITLG KRT14 KRT18 KRT19 LDHA LEP LGALS1 LOX LRP1 MCL1 MET MMP14 MMP2 MMP9 MXI1 NAMPT NOS2 NOS3 NPM1 NR4A1 NRN1 NT5E P4HA1 P4HA2 P4HTM PDGFA PDK1 PFKFB3 PFKL PGK1 PKM PLAUR PMAIP1 PPP5C PROK1 RCOR2 S100A4 SENP1 SERPINE1 SLC2A1 SLC2A3 SOX9 STC2 TCF3 TERT TF TFF3 TFRC TGFA TGFB3 TGM2 TPI1 TWIST1 UCN2 VEGFA VIM ZEB1 ZEB2
